Source: Rummagene, which extracts columns of genes from supplementary tables. Genes are given as human symbols even where the study used another organism, and not in the table's order.

Genes (5): TP53, SPRR3, AKT1, FBL, POLR1A
Column: mmc1.pdf-4-Target_molecule

Paper: PMC12876706
